Paper: PMC11226410
Source: Rummagene, which extracts columns of genes from supplementary tables. Genes are given as human symbols even where the study used another organism, and not in the table's order.

Column: CAM4-13-e7369-s003.docx-0-Unnamed_0
Genes (52): ACVR1, ATRX, BCOR, BRAF, CDK4, CDK6, CDKN2A, CDKN2B, CIC, EGFR, FBXW7, FGFR1, FGFR2, FGFR3, FGFR4, FUBP1, H3-3A, H3C2, H3C3, IDH1, IDH2, KIT, KMT5B, KRAS, MAP2K1, MET, MYB, MYBL1, MYC, MYCN, NF1, NOTCH1, NRAS, NTRK2, NTRK3, PDGFRA, PEG3, PIK3CA, PIK3CB, PIK3R1, PPM1D, PTEN, PTPN11, RB1, SMARCA4, SMARCB1, TERT, TOP3A, TP53, TSC1, TSC2, YAP1
